Gene lists read by software from the paper's tables and supplementary files (Rummagene). Names were converted to human gene symbols, whatever the organism studied; row order is not kept.

Genes (73): ASH1L, ATAD2, ATAD2B, ATAT1, BAZ1A, BAZ1B, BAZ2A, BAZ2B, BPTF, BRD1, BRD10, BRD2, BRD3, BRD4, BRD7, BRD8, BRD9, BRDT, BRPF1, BRPF3, BRWD1, BRWD3, CECR2, CLOCK, CREBBP, ELP3, EP300, GTF3C4, HAT1, HDAC1, HDAC10, HDAC11, HDAC2, HDAC3, HDAC4, HDAC5, HDAC6, HDAC7, HDAC8, HDAC9, KAT2A, KAT2B, KAT5, KAT6A, KAT6B, KAT7, KAT8, KMT2A, NCOA1, NCOA3, PBRM1, PHIP, SIRT1, SIRT2, SIRT3, SIRT4, SIRT5, SIRT6, SIRT7, SMARCA2, SMARCA4, SP100, SP110, SP140, SP140L, TAF1, TAF1L, TRIM24, TRIM28, TRIM33, TRIM66, ZMYND11, ZMYND8
Column: 12672_2025_2920_MOESM1_ESM.xlsx-Sheet1-Supplementary_Table_S1_List_of_73_histone_acetylation_modification-related_proteins

Paper: PMC12162460
